Paper: PMC12147292
Gene lists read by software from the paper's tables and supplementary files (Rummagene). Names were converted to human gene symbols, whatever the organism studied; row order is not kept.

Column: 10020_2025_1288_MOESM2_ESM.xlsx-TNF_--Gene
Genes (1398): AAAS ABCD3 ABCE1 ABCF1 ABCF2 ABHD12 ABI1 ABI2 ABL2 ACACA ACAD11 ACAD8 ACAD9 ACADM ACADSB ACADVL ACAP2 ACLY ACOT13 ACOT9 ACOX1 ACOX3 ACSL3 ACSL4 ACTG1 ACTR10 ACTR1A ACTR1B ACTR2 ACTR3 AFDN AFG2B AFG3L2 AGK AGO2 AGPS AHNAK AIFM1 AIMP1 AIMP2 AKAP1 AKAP13 AKAP8L ALAS1 ALB ALDH18A1 ALDH3A2 ALDH7A1 ALDOA ALG1 ALYREF AMBRA1 AMOT AMOTL1 ANAPC1 ANKHD1 ANKLE2 ANKRD17 ANKZF1 ANLN ANP32B ANP32E ANXA2 AP1B1 AP1G1 AP1G2 AP1M1 AP1S1 AP2A2 AP2B1 AP3B1 AP3D1 AP3M1 AP3S1 APEX1 API5 APOB APOOL ARCN1 ARF1 ARFGAP2 ARHGAP17 ARHGEF2 ARHGEF7 ARPC1A ARPC1B ARPC2 ARPC3 ARPC4 ARPC5L ASCC3 ASPH ATAD3A ATAD3B ATP13A1 ATP1A1 ATP2A2 ATP5F1A ATP5F1B ATP5F1C ATP5F1D ATP5MF-PTCD1 ATP5PB ATP5PD ATP5PO ATP6V1A ATR ATXN2 ATXN2L AUP1 BAG2 BAIAP2 BAIAP2L1 BANF1 BCAS2 BCKDHA BCLAF1 BCR BIRC2 BLMH BLVRB BMS1 BRI3BP BTF3 BUB1 BUB3 BUD23 BZW1 BZW2 C11orf98 C1QBP C1orf122 C1orf35 C6orf47 CACYBP CAD CALU CAMK2D CAMK2G CAND1 CAPRIN1 CAPZA1 CAPZA2 CAPZB CARMIL1 CBL CCDC124 CCDC186 CCDC22 CCDC47 CCDC51 CCDC6 CCDC8 CCDC85C CCDC88C CCDC93 CCNA2 CCNB1 CCNK CCT2 CCT3 CCT4 CCT5 CCT6A CCT7 CCT8 CDC42BPA CDC42BPB CDC42BPG CDC42EP1 CDC42EP4 CDC5L CDC73 CDIPT CDK1 CDK5RAP2 CDK9 CDKAL1 CDV3 CEP55 CETN2 CETN3 CFL1 CHCHD3 CHD1L CHEK1 CHID1 CHLSN CHP1 CHTF18 CIAO2B CIRBP CISD2 CIT CKAP4 CKAP5 CKMT1A CLASP1 CLASP2 CLNS1A CLPB CLPX CLTC CLUH CNOT1 CNOT10 CNOT11 CNOT12 CNOT2 CNOT3 CNOT8 CNOT9 CNP COA1 COA3 COLGALT1 COMMD1 COMMD10 COMMD2 COMMD3 COMMD5 COMMD7 COMMD8 COMMD9 COPA COPB1 COPB2 COPE COPG1 COPG2 COPZ1 COQ5 COQ8A COX4I1 COX7A2L CPOX CPSF6 CPT1A CPVL CRTC2 CS CSDE1 CSNK2A1 CSTF3 CTDNEP1 CTNNA1 CTNND1 CTPS1 CTR9 CTTN CYB5R1 CYB5R3 CYC1 CYFIP1 DAD1 DAP3 DARS1 DARS2 DBT DCAF1 DCAKD DCD DCTN1 DCTN2 DCTN3 DCTN4 DCTN5 DCTN6 DDA1 DDB1 DDHD1 DDOST DDRGK1 DDX1 DDX17 DDX19A DDX20 DDX21 DDX23 DDX24 DDX39B DDX3X DDX41 DDX46 DDX47 DDX5 DDX52 DDX56 DDX6 DECR1 DENR DERL1 DGAT1 DHCR24 DHCR7 DHRS4 DHRS7B DHX15 DHX16 DHX29 DHX30 DHX34 DHX36 DHX40 DHX57 DHX9 DIP2B DIS3 DLD DLST DNAAF10 DNAAF5 DNAJA1 DNAJA2 DNAJA3 DNAJB1 DNAJB11 DNAJB12 DNAJB4 DNAJB6 DNAJC13 DNAJC19 DNAJC2 DNAJC9 DNM2 DOCK1 DOCK11 DOCK7 DPM1 DRG1 DSP DTD1 DTNA DYNC1H1 DYNC1I2 DYNC1LI1 DYNC1LI2 DYNC2H1 DYNC2I1 DYNLL1 DYNLRB1 DYNLT1 ECH1 ECI2 ECPAS EDC3 EDC4 EDF1 EDRF1 EEF1A1 EEF1A2 EEF1B2 EEF1D EEF1E1 EEF1G EEF2 EEFSEC EFTUD2 EHD1 EHD4 EIF1AX EIF1B EIF2A EIF2AK2 EIF2B3 EIF2B4 EIF2D EIF2S1 EIF2S2 EIF2S3 EIF3A EIF3B EIF3C EIF3D EIF3E EIF3F EIF3G EIF3H EIF3I EIF3J EIF3K EIF3L EIF3M EIF4A1 EIF4A3 EIF4B EIF4E EIF4E2 EIF4G1 EIF4G2 EIF4G3 EIF4H EIF5 EIF5A EIF5B EIF6 EIPR1 ELAVL1 ELMO2 ELOB ELP1 EMC1 EMC10 EMC2 EMC3 EMC4 EMC6 EMC7 EMC8 EMD ENTR1 EPRS1 ERAL1 ERC1 ERH ERLIN2 ESF1 ESYT2 ETF1 ETHE1 EWSR1 EXOC1 EXOC2 EXOC3 EXOC4 EXOC5 EXOC6B EXOC7 EXOSC2 EXOSC6 EXOSC7 EXOSC8 EZR FAF2 FAM162A FAM50A FANCD2 FANCI FAR1 FARSA FARSB FASN FASTKD4 FAU FBL FBRS FECH FEN1 FHL1 FHOD1 FKBP15 FKBP3 FLII FLNA FMNL3 FMR1 FNDC3A FOXRED1 FRY FUBP1 FUBP3 FUS FXR1 FXR2 G3BP1 G3BP2 GALNT2 GANAB GAPDH GAPVD1 GAR1 GART GCDH GCN1 GDAP1 GEMIN2 GEMIN4 GEMIN5 GFPT1 GIGYF2 GIT1 GIT2 GLB1 GLE1 GLUD1 GLUL GMPPA GNL3 GOLGB1 GOLM1 GPAT4 GPATCH4 GPD1L GPRASP2 GRAMD1A GRWD1 GSPT1 GSTK1 GTF2B GTF2I GTPBP1 GTPBP10 GTPBP4 H1-10 H1-3 H2AC4 H2BC11 H2BC12 H4C1 HACD3 HADHA HARS1 HAUS4 HAUS5 HAUS6 HAUS7 HAUS8 HAX1 HBD HBS1L HDAC2 HDGFL2 HDLBP HEATR1 HEATR3 HEATR5B HELB HELLS HELZ HLA-C HLTF HMG20A HMGB2 HMGCL HMMR HNRNPA0 HNRNPA1 HNRNPA2B1 HNRNPA3 HNRNPAB HNRNPC HNRNPD HNRNPDL HNRNPF HNRNPH1 HNRNPH2 HNRNPK HNRNPL HNRNPM HNRNPU HNRNPUL1 HSD17B11 HSD17B12 HSD17B4 HSDL2 HSP90AA1 HSP90AB1 HSPA14 HSPA1A HSPA5 HSPA8 HSPA9 HSPB1 HSPD1 HSPE1 HYPK IARS1 IBA57 IFT172 IFT56 IFT74 IFT81 IGF2BP1 IGF2BP2 IGF2BP3 IGF2R ILF2 ILF3 IMMT IMPDH2 IPO5 IPO7 IPO9 IQGAP1 IQGAP3 IRAK1 IRS4 ITIH3 KANK2 KARS1 KCNAB2 KDELR1 KHDRBS1 KHNYN KHSRP KIF11 KIF14 KIF1B KIF23 KIF2A KIF5B KIF7 KIFC1 KPNA2 KPNA3 KPNB1 KTN1 LACTB LAMB2 LANCL1 LARP1 LARP4 LARP4B LARS1 LAS1L LBR LDHA LEMD2 LETM1 LMF2 LMNA LMNB1 LMNB2 LOC102724594 LONP1 LPCAT1 LRCH2 LRCH3 LRPPRC LRRC47 LRRC59 LRRFIP1 LSM1 LSM12 LSM14A LSM14B LTV1 LUC7L LUC7L2 LUC7L3 LYAR MACROD1 MAGED1 MAGED2 MAGOH MAGT1 MAP3K20 MAP4 MAPRE1 MARCHF7 MARK3 MARS2 MAST4 MATR3 MBOAT7 MCAT MCM3 MCM5 MDN1 ME2 MECR MED20 MED23 MED24 MED6 MEPCE METAP1 METAP2 MGAT2 MGST2 MGST3 MICALL1 MID1 MIOS MKRN2 MLF2 MOGS MOV10 MPRIP MRE11 MRPL11 MRPL14 MRPL19 MRPL22 MRPL37 MRPL40 MRPL46 MRPS14 MRPS22 MRPS23 MRPS27 MRPS35 MRTO4 MSH2 MSH6 MSN MT-CO2 MTARC1 MTDH MTHFD1 MTHFD1L MTHFD2 MTHFS MTIF2 MTMR1 MTOR MTPAP MTREX MVB12A MYBBP1A MYCBP2 MYL6 MZT2B NAA10 NAA15 NAA25 NAA40 NAA50 NACA NAMPT NAP1L1 NARS1 NAT10 NAV1 NAXE NBAS NCAPD2 NCAPD3 NCAPG NCAPG2 NCAPH NCAPH2 NCKAP1 NCLN NCOR2 NDC1 NDE1 NDUFA12 NDUFA13 NDUFA5 NDUFA6 NDUFA9 NDUFAF2 NDUFAF3 NDUFB3 NDUFB4 NDUFS1 NDUFS2 NDUFS3 NDUFS7 NDUFS8 NEMF NF1 NFATC2IP NFXL1 NFYB NHEJ1 NIFK NIPSNAP1 NKAP NKRF NMD3 NME1 NME3 NME4 NMT1 NOB1 NOL12 NOL9 NOM1 NONO NOP14 NOP2 NOP56 NOP58 NPLOC4 NPM1 NPM3 NSMCE2 NT5DC2 NTPCR NUCLEOLIN NUDT16 NUFIP2 NUP107 NUP133 NUP160 NUP188 NUP205 NUP210 NUP214 NUP35 NUP43 NUP54 NUP62 NUP88 NUP93 NUP98 NXF1 OBI1 OBSL1 OLA1 OPA1 OSBPL3 OSBPL8 OTUD4 OTUD6B OXA1L P3H3 P3H4 PA2G4 PABPC1 PABPC4 PABPN1 PACSIN2 PACSIN3 PAF1 PAFAH1B1 PAICS PALLD PAM16 PAN3 PANK4 PAPSS1 PAPSS2 PARD6B PARP1 PBDC1 PCBP1 PCBP2 PCM1 PCNA PCYT1A PDAP1 PDCD4 PDIA6 PDK3 PDLIM5 PDRG1 PDS5A PELO PELP1 PES1 PFDN2 PFKM PFKP PGAM5 PGS1 PHAX PHB1 PHB2 PHF6 PHGDH PI4KA PIGK PIGS PIGT PIGU PIH1D1 PIK3R4 PIN4 PKM PKN1 PKN2 PLAA PLK1 PLOD1 PLOD2 PLOD3 PNO1 PNPO PNPT1 POLA1 POLA2 POLDIP2 POLDIP3 POLR2A POLR2B POLR2C POLR2E POLR2H POP7 PPIB PPIL4 PPP1CA PPP1R12C PPP1R13L PPP6C PPP6R3 PQBP1 PRDX1 PRDX2 PRDX3 PRDX6 PREB PRIM1 PRIM2 PRKAG1 PRKAR1A PRKDC PRMT3 PRMT5 PRPF19 PRPF31 PRPF6 PRPF8 PRPS1 PRPS2 PRPSAP1 PRR5-ARHGAP8 PRRC2A PRRC2B PRRC2C PRSS1 PSMA2 PSMA3 PSMA4 PSMA7 PSMB3 PSMC2 PSMD11 PSMD3 PSMD6 PSPC1 PTBP1 PTDSS1 PTGR3 PTK2 PTPN1 PTPN11 PTRH2 PUM1 PYCR1 PYCR2 PYCR3 PYM1 QKI QPCTL RAB15 RABL6 RACGAP1 RACK1 RAD50 RADX RAE1 RAF1 RALA RAN RANBP2 RAPGEF6 RARS1 RAVER1 RBM10 RBM12 RBM14 RBM26 RBM28 RBM39 RBM4 RBM42 RBMX RCC2 RCN1 RCN2 RDX RECQL RFC1 RFC2 RFC3 RFC4 RGPD5 RHOT1 RIOK1 RMND1 RNF20 RNF213 RNF40 RNGTT RNPS1 RO60 ROCK1 RPA1 RPA2 RPA3 RPAP3 RPL10 RPL10A RPL11 RPL12 RPL13 RPL13A RPL14 RPL15 RPL17 RPL18 RPL18A RPL19 RPL21 RPL22 RPL23 RPL23A RPL24 RPL26L1 RPL27 RPL27A RPL28 RPL29 RPL3 RPL30 RPL31 RPL32 RPL34 RPL35 RPL35A RPL36 RPL37A RPL38 RPL4 RPL5 RPL6 RPL7 RPL7A RPL8 RPL9 RPLP0 RPLP1 RPLP2 RPN1 RPN2 RPRD1A RPS10 RPS11 RPS12 RPS13 RPS14 RPS15 RPS15A RPS16 RPS17 RPS18 RPS19 RPS19BP1 RPS2 RPS20 RPS21 RPS23 RPS24 RPS25 RPS26 RPS27 RPS28 RPS3 RPS3A RPS4X RPS5 RPS6 RPS7 RPS8 RPS9 RPSA RRBP1 RRP1B RSU1 RTCB RTKN RTRAF RUVBL1 RUVBL2 SACK1D SAMHD1 SAMM50 SAPCD2 SART1 SBDS SBNO1 SCAF8 SCAND1 SCCPDH SCD SCFD1 SCO2 SDCBP SDF2 SDF2L1 SEC11A SEC13 SEC16A SEC22B SEC23A SEC24C SEC31A SEC61A1 SEC61B SEC61G SEC63 SEH1L SELENOS SEPTIN10 SEPTIN11 SEPTIN2 SEPTIN3 SEPTIN5 SEPTIN6 SEPTIN7 SEPTIN8 SEPTIN9 SERBP1 SERPINH1 SET SETD3 SF3A1 SF3B1 SF3B2 SF3B3 SF3B4 SFPQ SFXN1 SFXN4 SH3PXD2B SHMT2 SKIC2 SKIC3 SKIC8 SKP1 SLC1A5 SLC25A1 SLC25A10 SLC25A11 SLC25A13 SLC25A17 SLC25A18 SLC25A3 SLC25A4 SLC25A40 SLC25A5 SLC25A6 SLC27A4 SLIRP SMARCA5 SMC1A SMC2 SMC3 SMC4 SMC6 SMG8 SMG9 SMN1 SMPD4 SMU1 SNAPIN SND1 SNF8 SNRNP200 SNRNP70 SNRPA1 SNRPB SNRPD1 SNRPD2 SNRPD3 SNRPF SNU13 SNW1 SNX2 SNX5 SNX9 SPART SPATS2 SPCS2 SPCS3 SPIN1 SRGAP2 SRP14 SRP19 SRP54 SRP68 SRP72 SRP9 SRPK1 SRPK2 SRPRA SRPRB SRRM1 SRSF1 SRSF2 SRSF3 SRSF4 SRSF5 SRSF6 SSBP1 SSR1 SSR3 SSR4 SSRP1 STAG2 STAT1 STAU1 STAU2 STIP1 STK10 STK25 STK38 STOM STOML2 STRAP STT3B STX5 SUB1 SUCLG1 SUN2 SUPT16H SUPV3L1 SYNCRIP TAF15 TARS2 TBC1D5 TBC1D7 TBK1 TBL2 TBL3 TCEA1 TCF25 TCOF1 TCP1 TECR TEX10 TFCP2 THOC2 THRAP3 THUMPD3 TIMM13 TIMM17B TIMM23 TIMM29 TIMM44 TIMM50 TIMMDC1 TKT TLE3 TMA16 TMCO1 TMEM109 TMEM161A TMEM205 TMEM209 TMEM214 TMEM33 TMEM41B TMEM43 TMPO TMTC3 TMX2 TNIK TOMM20 TOMM34 TOMM70 TOP2A TOP3B TOR1AIP1 TP53 TPP2 TPR TRA2B TRABD TRAF2 TRAM1 TRIM21 TRIM25 TRIM27 TRIM28 TRIM4 TRIM9 TRIO TRIP10 TRIP12 TRMT10C TRMT112 TRMT1L TSC2 TSG101 TSLIG3A TSLIG3B TSR1 TUBA1B TUBB TUBB2A TUBB4A TUBB4B TUBB6 TUBG1 TUBGCP2 TUBGCP3 TUBGCP4 TUBGCP6 TUFM TUT7 TWNK TXLNA TXLNG U2AF2 U2SURP UACA UBAC2 UBAP2 UBAP2L UBB UBE2S UBE3C UBR5 UBTF UBXN8 UCKL1 UFL1 UNC45A UNG UPF1 UPF3B UQCR10 UQCRC2 UQCRFS1 UQCRQ URI1 USE1 USP10 USP39 UTP14A UTRN UXT VAPA VARS1 VAT1 VCP VIM VIPAS39 VPS11 VPS16 VPS18 VPS26A VPS26B VPS26C VPS29 VPS33A VPS33B VPS35 VPS35L VPS37B VPS50 VPS51 VPS52 VRK1 VRK3 VTI1B VTN VWA8 WARS2 WASF1 WASF2 WASHC2A WASHC2C WASHC3 WASHC4 WASHC5 WDR18 WDR3 WDR48 WDR5 WDR77 WDR82 WNK1 WRAP73 XPNPEP3 XPO1 XPO5 XRCC1 XRCC5 XRCC6 XRN2 YARS1 YARS2 YBX1 YBX3 YIF1B YME1L1 YTHDF2 YTHDF3 YWHAB YWHAE YWHAZ ZC3H15 ZC3H4 ZC3H7A ZC3H7B ZC3HAV1 ZC3HAV1L ZCCHC3 ZNF207 ZNF598 ZRANB2 ZW10
